Gene lists read by software from the paper's tables and supplementary files (Rummagene). Names were converted to human gene symbols, whatever the organism studied; row order is not kept.

Genes (279): ACKR2, ACKR3, ADIPOQ, ADM, ADORA2A, ADORA2B, ADORA3, ADRB2, AGT, ALOX5, ANGPT2, ANXA1, APLNR, APP, ARTN, ASGR2, AXL, BDNF, BMP2, BMP7, BTLA, C3, C5, C5AR1, CADM1, CADM3, CCL11, CCL19, CCL2, CCL24, CCL3, CCL4, CCR1, CCR10, CCR2, CCR5, CCR6, CCR7, CCRL2, CD200, CD28, CD40, CD40LG, CD44, CD46, CD52, CD6, CD72, CD74, CD80, CEACAM1, CMKLR1, CMKLR2, CNR2, COL11A1, COL11A2, COL12A1, COL13A1, COL14A1, COL15A1, COL16A1, COL17A1, COL18A1, COL1A1, COL1A2, COL20A1, COL26A1, COL27A1, COL28A1, COL2A1, COL3A1, COL4A1, COL4A2, COL4A3, COL4A4, COL4A5, COL5A1, COL5A2, COL5A3, COL6A1, COL6A2, COL6A3, COL6A5, COL6A6, COL8A1, COL8A2, COL9A2, COPA, CORT, CRLF2, CSF1, CSF1R, CSF2, CSF3, CSPG4, CTLA4, CX3CR1, CXADR, CXCL10, CXCL12, CXCL13, CXCR1, CXCR3, CXCR6, DLK1, DLL1, DLL4, DPP4, EDA, EFNA1, EFNA2, EFNA4, EFNA5, EFNB2, EGFR, EPHA1, EPHA2, EPHA3, EPHA4, EPHB1, EPHB2, EPHB3, EPHB4, EPHB6, ERBB3, EREG, ESAM, F10, F11R, FAS, FBN1, FCER2, FCGR2A, FFAR2, FGF1, FGF10, FGF18, FGF2, FGF5, FGF7, FGFR1, FGFR2, FGFR3, FLT1, FLT3, FLT4, FN1, FPR2, FZD6, GCG, GDF11, GDF9, GDNF, GH1, GP1BA, GPR19, GPR37L1, GRIN2B, GRIN2D, GRN, HGF, HLA-DRB1, ICAM1, ICAM2, ICAM4, ICOSLG, IGF1, IGF2, IL15, IL1B, IL4, IL6, INHA, JAG1, JAM2, JAM3, KDR, KIT, KNG1, L1CAM, LAMA3, LAMC1, LAMP1, LGR4, LGR5, LRP6, LTA, LTBR, MADCAM1, MERTK, MET, MIF, MMP2, NAMPT, NCAM1, NGF, NGFR, NOTCH1, NOTCH2, NOTCH3, NPR1, NPR2, NPR3, NRG1, NRG2, NRP1, NRP2, NTF3, NTRK1, OMD, PDCD1, PDGFA, PDGFB, PDGFRA, PDGFRB, PECAM1, PLAUR, PLD2, PLXNB1, PLXNB2, PLXNC1, PODXL, POMC, PROS1, PTHLH, PTN, PTPRC, PVR, RSPO1, RSPO2, RSPO3, SCGB3A1, SELE, SELL, SELP, SEMA3E, SEMA4A, SEMA5A, SEMA7A, SIRPA, SPN, SPP1, TEK, TFRC, TG, TGFB1, TGFB2, TGFB3, THBS1, THY1, TIMP1, TNC, TNF, TNFRSF11B, TNFRSF13B, TNFRSF13C, TNFRSF1A, TNFRSF1B, TNFRSF8, TNFSF10, TNFSF11, TNFSF12, TNFSF14, TNFSF15, TNFSF18, TNFSF9, TSLP, TTR, TYRO3, VCAM1, VEGFA, VGF, VTN, VWF, WNT2, WNT2B, WNT4, WNT5A, XCR1
Column: Table_4.XLSX-significant_means-gene_a; Table_4.XLSX-Means-gene_a; Table_4.XLSX-p-values-gene_a
Caption: also expressed epineurial EC cluster genes found in the GSE142541 data set (cluster 2) (**Supplementary Table 4**)  Click here for additional data file

Genes (273): ACKR4, ADIPOQ, ADRB2, AGER, AGTR2, AIMP1, ALCAM, ALK, ALOX5AP, ANGPT1, ANGPT4, ANTXR1, APLN, APP, AREG, ARF1, ASGR1, AXL, BDKRB1, BDNF, BMP15, BMP2, BMP3, BMP4, BMP5, BMP6, BMP7, BMPR1A, BTC, C3AR1, C5AR1, C5AR2, CADM1, CADM4, CAMP, CCL11, CCL19, CCL2, CCL20, CCL28, CCL3, CCL4, CCL7, CCL8, CCR1, CCR10, CCR2, CCR5, CD200R1, CD209, CD22, CD226, CD274, CD34, CD38, CD40LG, CD44, CD47, CD80, CD83, CD86, CD96, CELSR2, CKLF, CNR2, COPA, CR2, CSF1, CSF1R, CSF2, CSF3, CSF3R, CX3CL1, CXCL12, CXCL16, CXCL6, CXCL9, CXCR3, CXCR4, CXCR5, DAG1, DDR1, DLK1, DLL4, DPP4, EDA2R, EFNA4, EFNA5, EFNB1, EFNB2, EFNB3, EGFR, ENHO, ENTPD1, EPGN, EPHA1, EPHA2, EPHA3, EPHA4, EPHA5, EPHA7, EPHB1, EPHB2, EPHB3, EPHB4, ERBB3, ESAM, F11R, FAM3C, FAS, FASLG, FGF5, FGF7, FGF9, FGFR1, FGFR2, FGFR3, FGFRL1, FLT1, FLT3LG, FLT4, FPR1, FPR2, FZD1, FZD2, FZD3, FZD4, FZD5, FZD8, GAS6, GDF11, GDNF, GHR, GLG1, GPI, GRIN2B, GRN, HBEGF, HGF, HRH1, ICOS, IDE, IGF1R, IGF2R, IL11, IL13RA2, IL15, IL15RA, IL16, IL17A, IL17F, IL1A, IL1B, IL1RN, IL2, IL33, IL34, IL36G, IL38, IL4, IL6, IL7, INHBA, INHBB, ITGAL, JAG1, JAG2, JAM3, KDR, KITLG, KL, L1CAM, LCK, LGR4, LGR6, LIF, LRP1, LSR, LTB, LTBR, MC2R, MIF, MRC1, MRGPRX2, NAMPT, NCAM1, NETO2, NGFR, NOTCH1, NOTCH2, NOTCH3, NPPC, NRG1, NTF3, NTRK1, NTRK2, NTRK3, OGN, OSM, P2RY6, PDCD1LG2, PDGFC, PDGFD, PDGFRA, PDGFRB, PGF, PLXNB3, PLXND1, PRLR, PROKR2, PSAP, PTGER4, PTH1R, PTN, PTPRK, PTPRR, PTPRS, PTPRZ1, RAET1E, RARRES2, RIPK1, ROR1, ROR2, RPS19, RSPO1, RSPO2, RSPO3, SELE, SELL, SELPLG, SEMA3A, SEMA3C, SEMA3F, SEMA4C, SEMA4D, SEMA4G, SEMA6D, SEMA7A, SIGLEC1, SIGLEC10, SIRPA, SLAMF1, SLC7A1, SMO, SORT1, SPN, TEK, TGFA, TGFB1, TGFBR3, TIGIT, TNF, TNFRSF11A, TNFRSF14, TNFRSF18, TNFRSF1A, TNFRSF1B, TNFRSF25, TNFRSF9, TNFSF10, TNFSF11, TNFSF13B, TNFSF8, TNFSF9, TYRO3, ULBP3, VEGFA, VEGFB, VEGFC, WNT4, WNT5A, XCL1, XPR1
Column: Table_4.XLSX-significant_means-gene_b; Table_4.XLSX-Means-gene_b; Table_4.XLSX-p-values-gene_b
Caption: also expressed epineurial EC cluster genes found in the GSE142541 data set (cluster 2) (**Supplementary Table 4**)  Click here for additional data file

Genes (264): ACKR2, ACKR3, ADM, ADORA2A, ADORA2B, ADORA3, ADRB2, AGT, ALOX5, ANGPT2, ANXA1, APLNR, APP, ARTN, AXL, BDNF, BMP2, BMP7, BTLA, C3, C5, C5AR1, CADM1, CADM3, CCL11, CCL19, CCL2, CCL24, CCL3, CCL4, CCR1, CCR2, CCR5, CCR7, CCRL2, CD160, CD200, CD28, CD40, CD44, CD46, CD52, CD6, CD72, CD74, CD80, CEACAM1, CMKLR1, CMKLR2, COL11A1, COL11A2, COL12A1, COL13A1, COL14A1, COL15A1, COL16A1, COL17A1, COL18A1, COL19A1, COL1A1, COL1A2, COL20A1, COL26A1, COL27A1, COL28A1, COL2A1, COL3A1, COL4A1, COL4A2, COL4A3, COL4A4, COL4A5, COL4A6, COL5A1, COL5A2, COL5A3, COL6A1, COL6A2, COL6A3, COL6A5, COL6A6, COL8A1, COL8A2, COL9A2, COPA, CORT, CRLF2, CSF1, CSF1R, CSF2, CSF3, CSPG4, CTLA4, CX3CR1, CXADR, CXCL10, CXCL12, CXCL13, CXCR1, CXCR3, CXCR6, DLK1, DLL1, DLL4, DPP4, EDA, EFNA1, EFNA2, EFNA4, EFNA5, EFNB2, EGF, EGFR, EPHA1, EPHA2, EPHA3, EPHA4, EPHB1, EPHB2, EPHB3, EPHB4, EPHB6, EPOR, ERBB3, EREG, ESAM, F10, F11R, FAS, FBN1, FCGR2A, FFAR2, FGF1, FGF10, FGF18, FGF2, FGF5, FGF7, FGFR1, FGFR2, FGFR3, FLT1, FLT3, FLT4, FN1, FZD6, GCG, GDF11, GDF9, GDNF, GLP2R, GPR19, GPR37, GPR37L1, GRIN2B, GRIN2D, GRN, HGF, ICAM1, ICAM2, ICOSLG, IGF1, IGF2, IL15, IL1B, IL6, INHA, JAG1, JAM2, JAM3, KDR, KIT, KNG1, L1CAM, LAMA3, LAMC1, LAMP1, LGR4, LGR5, LRP5, LRP6, LTBR, MERTK, MET, MIF, MMP2, NAMPT, NCAM1, NGF, NGFR, NOTCH1, NOTCH2, NOTCH3, NPR1, NPR2, NPR3, NRG1, NRP1, NRP2, NRTN, NTF3, NTRK1, OMD, PDCD1, PDGFA, PDGFB, PDGFRA, PDGFRB, PECAM1, PLAUR, PLD2, PLXNB1, PLXNB2, PLXNC1, PODXL, PPBP, PROS1, PTHLH, PTN, PTPRC, PVR, RSPO1, RSPO2, RSPO3, SCGB3A1, SELE, SELL, SELP, SEMA3E, SEMA4A, SEMA5A, SEMA7A, SIRPA, SPN, SPP1, TEK, TFRC, TGFB1, TGFB2, TGFB3, THBS1, THY1, TIMP1, TNC, TNF, TNFRSF11B, TNFRSF13B, TNFRSF1A, TNFRSF1B, TNFSF10, TNFSF11, TNFSF12, TNFSF14, TNFSF15, TNFSF18, TNFSF9, TSLP, TYRO3, VCAM1, VEGFA, VTN, VWF, WNT2, WNT5A
Column: Table_3.XLSX-significant_means-gene_a; Table_3.XLSX-Means-gene_a; Table_3.XLSX-p-values-gene_a
Caption: cell resolution, we analyzed the data sets GSE147285 and GSE120678 with the R-package Seurat v**3**  Click here for additional data file

Genes (248): ACKR4, ADRB2, AGTR2, AIMP1, ALCAM, ALOX5AP, ANGPT1, ANGPT4, ANTXR1, APLN, APP, AREG, ARF1, AXL, BDKRB1, BDNF, BMP2, BMP3, BMP4, BMP5, BMP7, BTC, C3AR1, C5AR1, C5AR2, CADM1, CADM4, CCL11, CCL19, CCL2, CCL3, CCL4, CCL7, CCL8, CCR1, CCR2, CCR5, CD200R1, CD209, CD22, CD226, CD274, CD34, CD38, CD44, CD47, CD80, CD83, CD86, CD96, CELSR2, CELSR3, CKLF, CLCF1, CNR2, COPA, CSF1, CSF1R, CSF2, CSF3, CSF3R, CX3CL1, CXCL12, CXCL16, CXCL6, CXCL9, CXCR1, CXCR3, CXCR4, DAG1, DLK1, DLL4, DPP4, EDA2R, EFNA4, EFNA5, EFNB1, EFNB2, EFNB3, EGF, EGFR, ENHO, ENTPD1, EPHA1, EPHA2, EPHA3, EPHA4, EPHA5, EPHA7, EPHB1, EPHB2, EPHB3, EPHB4, ESAM, F11R, FAM3B, FAM3C, FAS, FASLG, FGF5, FGF7, FGF9, FGFR1, FGFR2, FGFR3, FGFRL1, FLT1, FLT3LG, FLT4, FPR1, FPR2, FZD1, FZD2, FZD3, FZD4, FZD5, GAS6, GCG, GDF10, GDF11, GDF3, GDNF, GLG1, GPI, GRIN2B, GRN, HBEGF, HGF, HRH1, ICOS, IDE, IGF1R, IGF2R, IL10, IL11, IL13RA2, IL15, IL15RA, IL16, IL1A, IL1B, IL1RN, IL2, IL33, IL34, IL6, IL7, INHBA, INHBB, ITGAL, JAG1, JAG2, JAM3, KDR, KITLG, KL, L1CAM, LGR4, LGR6, LIF, LRP1, LSR, LTB, LTBR, MIF, MRC1, MRGPRX2, NAMPT, NCAM1, NETO2, NGFR, NOTCH1, NOTCH2, NOTCH3, NPPC, NRG1, NTF3, NTRK1, NTRK2, NTRK3, OSM, OSTN, P2RY6, PDGFC, PDGFD, PDGFRA, PDGFRB, PGF, PLXNB3, PLXND1, PSAP, PTGER4, PTH1R, PTN, PTPRK, PTPRR, PTPRS, PTPRZ1, RAET1E, RARRES2, RIPK1, ROR1, ROR2, RPS19, RSPO1, RSPO2, RSPO3, SELE, SELL, SELPLG, SEMA3A, SEMA3C, SEMA3F, SEMA4C, SEMA4D, SEMA4G, SEMA6D, SEMA7A, SIGLEC1, SIGLEC10, SIRPA, SLC7A1, SMO, SORT1, SPN, TEK, TGFA, TGFB1, TGFBR3, TIGIT, TNF, TNFRSF11A, TNFRSF14, TNFRSF18, TNFRSF1A, TNFRSF1B, TNFRSF25, TNFSF10, TNFSF11, TNFSF13B, TNFSF9, TYRO3, ULBP3, VEGFA, VEGFB, VEGFC, WNT5A, XPR1
Column: Table_3.XLSX-significant_means-gene_b; Table_3.XLSX-Means-gene_b; Table_3.XLSX-p-values-gene_b
Caption: cell resolution, we analyzed the data sets GSE147285 and GSE120678 with the R-package Seurat v**3**  Click here for additional data file

Genes (217): ACKR2, ACKR3, ADM, ADORA1, ADORA2A, ADORA2B, ADORA3, ADRB2, AGT, ANGPT2, APLNR, AXL, BDNF, BMP2, BMP7, C3, C5AR1, CADM1, CADM3, CCL11, CCL19, CCL2, CCL21, CCL3, CCL4, CCR2, CCRL2, CD44, CD46, CD74, CDH1, CEACAM1, CMKLR1, CMKLR2, COL11A1, COL11A2, COL12A1, COL13A1, COL14A1, COL15A1, COL16A1, COL17A1, COL18A1, COL1A1, COL1A2, COL20A1, COL26A1, COL27A1, COL28A1, COL2A1, COL3A1, COL4A1, COL4A2, COL4A3, COL4A4, COL4A5, COL4A6, COL5A1, COL5A2, COL5A3, COL6A1, COL6A2, COL6A3, COL6A5, COL6A6, COL8A1, COL8A2, COL9A2, COPA, CSF1, CSF1R, CSPG4, CX3CR1, CXADR, CXCL10, CXCL12, CXCL13, CXCR6, DLK1, DLL1, DLL4, DPP4, EDA, EFNA1, EFNA2, EFNA4, EFNA5, EFNB2, EGFR, EPHA1, EPHA2, EPHA3, EPHA4, EPHB1, EPHB2, EPHB3, EPHB4, EPHB6, EPOR, ERBB3, ESAM, F11R, FBN1, FCGR2A, FGF1, FGF10, FGF18, FGF2, FGF4, FGF7, FGFR1, FGFR2, FGFR3, FLT1, FLT4, FN1, FZD6, FZD9, GCG, GDF11, GPR19, GPR37L1, GRIN2B, GRIN2D, GRN, HGF, ICAM1, ICAM2, ICAM4, ICOSLG, IGF1, IGF2, IL15, IL1B, IL6, INHA, JAG1, JAM2, JAM3, KDR, KIT, L1CAM, LAMA3, LAMC1, LAMP1, LGR4, LGR5, LRP6, MERTK, MET, MIF, MMP2, NAMPT, NCAM1, NGF, NGFR, NOTCH1, NOTCH2, NOTCH3, NPR1, NPR2, NPR3, NRG2, NRP1, NRP2, NTF3, NTRK1, OMD, PDGFA, PDGFB, PDGFRA, PDGFRB, PECAM1, PLAUR, PLD2, PLXNB1, PLXNB2, PLXNC1, PROS1, PTHLH, PTN, PTPRC, PVR, RSPO1, SCGB3A1, SELE, SELP, SEMA3E, SEMA4A, SEMA5A, SEMA7A, SIRPA, SPP1, TEK, TFRC, TGFB1, TGFB2, TGFB3, THBS1, THY1, TIMP1, TNC, TNF, TNFRSF11B, TNFRSF1A, TNFRSF1B, TNFSF10, TNFSF12, TNFSF15, TYRO3, VCAM1, VEGFA, VTN, VWF, WNT2, WNT2B, WNT5A
Column: Table_2.XLSX-significant_means-gene_a; Table_2.XLSX-Means-gene_a; Table_2.XLSX-p-values-gene_a
Caption: (Figures 2A, 3A, 8A–H). Examining the DEGs for nerves at day 3 post injury (**Supplementary Table 2**)  Click here for additional data file

Genes (189): ACKR4, ADRB2, AGTR1, AIMP1, ANGPT1, ANGPT4, ANTXR1, APLN, APP, ARF1, AXL, BDNF, BMP2, BMP3, BMP4, BMP5, BMP6, BMP7, BTC, CADM1, CADM4, CCL11, CCL19, CCL2, CCL3, CCL4, CCL7, CCR2, CD34, CD38, CD44, CD47, CD83, CELSR2, CKLF, CLCF1, COPA, CSF1, CSF3, CX3CL1, CXCL12, CXCL16, CXCL9, CXCR4, DAG1, DLK1, DLL4, DPP4, EDA2R, EDAR, EFNA4, EFNA5, EFNB1, EFNB2, EFNB3, ENHO, ENTPD1, EPHA1, EPHA2, EPHA3, EPHA4, EPHA5, EPHA7, EPHB1, EPHB2, EPHB3, EPHB4, ERBB3, ESAM, F11R, FAM3C, FAS, FGF7, FGF9, FGFR1, FGFR2, FGFR3, FGFRL1, FLT1, FLT4, FZD1, FZD2, FZD3, FZD4, FZD5, GAS6, GDF11, GLG1, GPI, GRIN2B, GRN, HBEGF, HGF, HRH1, ICOS, IDE, IGF1R, IGF2R, IL15RA, IL16, IL1B, IL2, IL33, IL34, IL6, IL7, INHBA, INHBB, ITGAL, JAG1, JAG2, JAM3, KDR, KITLG, KL, L1CAM, LGR4, LIF, LRP1, MIF, MRC1, MRGPRX2, NAMPT, NCAM1, NGFR, NOTCH1, NOTCH2, NOTCH3, NPPC, NTF3, NTRK1, NTRK2, NTRK3, P2RY6, PDGFC, PDGFD, PDGFRA, PDGFRB, PGF, PLXNB3, PLXND1, PSAP, PTGER4, PTH1R, PTN, PTPRK, PTPRR, PTPRS, PTPRZ1, RARRES2, RIPK1, ROR1, ROR2, RPS19, RSPO1, RSPO3, SELE, SELPLG, SEMA3A, SEMA3C, SEMA3F, SEMA4C, SEMA4D, SEMA4G, SEMA6D, SEMA7A, SIRPA, SLC7A1, SMO, SORT1, SPN, TEK, TGFA, TGFB1, TGFBR3, TNFRSF14, TNFRSF1A, TNFRSF1B, TNFRSF25, TNFSF10, TNFSF13B, TNFSF9, TYRO3, VEGFA, VEGFB, VEGFC, WNT2, WNT5A, XPR1
Column: Table_2.XLSX-significant_means-gene_b; Table_2.XLSX-Means-gene_b; Table_2.XLSX-p-values-gene_b
Caption: (Figures 2A, 3A, 8A–H). Examining the DEGs for nerves at day 3 post injury (**Supplementary Table 2**)  Click here for additional data file

Paper: PMC8019921
